Paper: PMC10925474
Gene lists read by software from the paper's tables and supplementary files (Rummagene). Names were converted to human gene symbols, whatever the organism studied; row order is not kept.

Column: nihpp-rs3959549v1.nxml-Table_1-Gene
Genes (6): C3, C5, COL4A3, LAMB2, NPHS2, PLCE1
